Paper: PMC6021074
Gene lists read by software from the paper's tables and supplementary files (Rummagene). Names were converted to human gene symbols, whatever the organism studied; row order is not kept.

Column: pone.0199435.s005.xls-S5_Table-GENE
Caption: were selected. Under these conditions, we obtained 37 disease-gene pairs with 23 different diseases. **S5 Table**  List of all 37 predicted disease-gene associations that met the criteria of an association score greater than 20 and coverage value of a disease greater than 40.(XLS)  Click here for additional data file
Genes (24): GNPTG, PRPH, ZFYVE26, GNPTAB, SLC6A18, TNFSF4, SLC6A20, PRPH2, POMT1, SERPINB3, CLCNKB, SERPINB4, HYKK, KRT10, EDAR, FKRP, SPG11, ABCG5, GLRA1, SLC6A19, ABCG8, SLC36A2, PUS1, SLC2A9

Column: pone.0199435.s004.xls-S4_Table-GENE
Caption: to 40 and coverage value greater than or equal to 70 is presented in **S4 Table**  List of all 134 predicted disease-gene associations that met the criteria of an association score greater than or equal to 40 and coverage value of a gene greater than or equal to 70.(XLS)  Click here for additional data file
Genes (6): ABCG8, SERPINB3, LCE3C, SPG11, QTRT1, LCE3B
